Paper: PMC4829559
Source: Rummagene, which extracts columns of genes from supplementary tables. Genes are given as human symbols even where the study used another organism, and not in the table's order.

Column: jcav07p0722.nxml--Gene_Symbol
Caption: Table **1**  Validation of DEGs in POCs versus PMOCs by microfluidic cards Q-PCRADAM12AGR2ALPK2AOC3ARXATRNL1BCHEC1QTNF3C1QTNF6C4BPACADPSCAMK2N1CCDC68CCDC85ACCL19CD36CFDCIDEACIDECCLIC6COLEC11COMPCRISPLD2CRYMCTSKCXCL12DARCDLK1DPTELNENPP6EPYCF2RL1FAPFBLN1FBLN2FBN1FGF1FGFR4FOXA2FOXL2GABRPGATA4GDF15GHRGREM1GSTA1GZMKHNF1BHS6ST2INHBAITGBL1KIAA1324LRRC15LUMMEOX2MFAP4MGPMMP11MMP13MNX1MSMBMYOCDNDPNR1H4OLFM4OVGP1PCSK6PDLIM3PEG3PIGRPLAC9PLS1POSTNPPP1R1APRG4PROM1PRRX1PTGER3RDH10RSPO3SORBS1SOX11STARSVEP1TCF21TCN1TFF3THBS2THRSPTIMP3TIMP4TMC5TMEM45BTSPAN8
Genes (95): MYOCD, MSMB, SVEP1, MEOX2, TMC5, PRRX1, GABRP, SOX11, F2RL1, TSPAN8, TFF3, PCSK6, FBLN2, CCL19, ELAPOR1, ACKR1, PROM1, FBN1, COLEC11, TCN1, ENPP6, AOC3, FGF1, POSTN, TIMP3, TCF21, MMP11, RSPO3, COMP, CADPS, C1QTNF3, FOXL2, AGR2, MNX1, PDLIM3, FBLN1, ADAM12, CTSK, PRG4, ARX, TMEM45B, HS6ST2, ELN, FGFR4, ITGBL1, EPYC, NR1H4, OLFM4, PIGR, CAMK2N1, MGP, HNF1B, C4BPA, ATRNL1, STAR, BCHE, CRISPLD2, CRYM, CIDEA, RDH10, CXCL12, GATA4, INHBA, PTGER3, C1QTNF6, FOXA2, PLAC9, GHR, SORBS1, THRSP, CFD, MFAP4, THBS2, GSTA1, PEG3, CLIC6, CCDC68, DPT, CD36, ALPK2, GZMK, LUM, PLS1, DLK1, FAP, NDP, CCDC85A, GDF15, CIDEC, LRRC15, PPP1R1A, MMP13, OVGP1, TIMP4, GREM1
